Gene lists read by software from the paper's tables and supplementary files (Rummagene). Names were converted to human gene symbols, whatever the organism studied; row order is not kept.

Genes (5): IL1B, CD14, CCL2, TLR2, IL6
Column: MI2021-6609143.nxml--Target_inflammatory_genes
Caption: its level [102]. The summary of inflammatory genes and related miRNAs is shown in **Table 4**  Target inflammatory genes and miRNAsCD14EDN1 (putative target of miRNAIL-1βIL-6MCP-1TLR2TNF-α

Paper: PMC8684514
